Paper: PMC6139053
Gene lists read by software from the paper's tables and supplementary files (Rummagene). Names were converted to human gene symbols, whatever the organism studied; row order is not kept.

Column: v1.xml-Table_1-Genea
Genes (12): ADAM11, CCDC171, CRHR1, DNALI1, HOXB2, HOXB3, LRRC37A, LRRC37A2, NSF, PNPO, PRR15L, ZNF546

Column: v1.xml-Table_2-Gene
Genes (11): ABHD8, ABO, CHMP4C, HOXD1, HOXD3, KANSL1, LEKR1, PLEKHM1, RCCD1, STN1, WNT3
